Paper: PMC10335769
Gene lists read by software from the paper's tables and supplementary files (Rummagene). Names were converted to human gene symbols, whatever the organism studied; row order is not kept.

Column: Table_1.pdf-0-NO
Caption: volatile substances in flue-cured tobacco before and after the enzyme treatment was supplied in **Supplementary Table 1**  Click here for additional data file
Genes (18): PLAC8, TBL1XR1, C5, C7, C4A, POLR3G, NUCLEOLIN, SUPT20H, CD82, POLR3F, C3, POLR3H, CKLF, C2, C9, C12orf57, BBS9, C6
